Source: Rummagene, which extracts columns of genes from supplementary tables. Genes are given as human symbols even where the study used another organism, and not in the table's order.

Genes (22): LHX3, HOXC8, GAPDH, HOXD9, CHAT, HOXD3, HOXC9, LHX1, NANOG, HOXA3, PAX6, HOXC6, NKX6-1, HOXB4, HOXC10, HOXA5, FOXP1, SOX1, HOXB1, OLIG2, HOXD10, HOXA2
Column: media-2.xlsx-Table_S2-Target

Genes (5): HOXC10, ISL1, PHOX2B, FOXP1, HOXC6
Column: media-2.xlsx-Table_S3-Target

Genes (943): GRHPR, RAB2B, AEN, RNASEH2B, SPATA18, SFSWAP, RAMP3, SIAE, ISL1, CETN2, IQGAP3, INHBE, TBX2, CPNE3, FNDC10, MT-ND3, ACVR1C, POLH, SERP2, FEN1, CNIH2, ATP6V0E1, IGFBP4, EIF3C, CHST11, SERP1, SLC4A3, CPAMD8, SSRP1, CLSTN3, DNASE2B, PACRG, ACTR3B, RCN1, CDYL2, FIGN, SNRNP25, SPRY3, S100A10, C1QTNF6, VKORC1, PPIA, FRMD3, PRMT8, HTATIP2, TMEM108, DUSP10, BLVRA, FOXS1, PKD1L2, CNIH4, LZTS1, NXN, ATP5F1C, HCFC1R1, GALNT16, SCD5, LZTR1, SLC33A2, MYD88, VWC2, SEMA5B, TUBB4A, CLUL1, TUBA1B, RUBCNL, ARHGEF10, CCNK, LBX1, IER5L, FAM43B, PITPNA, GTSE1, HAS3, TES, MYLIP, SYT17, COQ8A, ELOVL2, ANKRD33B, PAFAH1B3, ST3GAL1, FOXP1, CTNNBIP1, UCHL1, P2RX5, PRKRA, NFIA, HAGH, LRRC24, KLF8, NME2, RBM33, GPATCH8, GIGYF1, TNRC6C, ABLIM3, TPBG, YBX1, C19orf12, EPB41L3, SOD3, NXPH1, GSTM2, UBE2G2, TMEFF2, GPR27, LDAF1, CALM1, KCNAB1, DDIT3, TYMS, KIAA1549L, MTRFR, TMEM255B, PRDX5, GABRA5, JAKMIP1, OCIAD2, LIX1, SLC10A4, LIG1, PGD, SPTBN1, NGFR, SCN9A, SMYD4, HMGB2, PPP1R1C, ZIC2, JUP, TUBB2B, PTPN18, KCNAB2, MACIR, ZBTB16, NTS, MARCHF2, PRKAR1B, ATF3, TINCR, CNTNAP4, TSC22D1, NTF3, DEAF1, FIBCD1, CCDC117, NDRG1, PTPRN2, CXXC5, EDA2R, DRAXIN, STK32B, KIFC1, RHOC, NMRAL1, MBD6, MOAP1, DHRS7, PCDHA5, STC1, NRG3, SMDT1, KMT5C, RAMP1, FAM149A, PHLDA3, AKR1B1, FAAH, BARD1, NYAP2, PACC1, ZNF865, NME1, POLD3, ZBTB7C, NIT2, PCDHA4, MAPT, ATP2B4, CGREF1, HS6ST1, IDH3G, DSN1, CYGB, GRIN2A, SHB, SLC6A5, NICOL1, ZNF365, ZER1, SLC25A12, RBM15, TMEM225B, DCTN3, TMSB15B, H3-3B, DBNDD1, ZNF521, KCNMB2, NCAM1, UST, ATP5PD, HOXB7, EXOC1L, LRRTM4, AKAP17A, SYBU, MRAS, PHPT1, VAT1L, INPP5D, ASTN1, APEH, MIEN1, GAP43, CDK5, SYT5, OTULINL, ENTREP2, OR2L13, HNRNPC, CAPNS1, GRB2, PLA2G7, STX8, SLC49A4, SPRN, FAM185A, PDZRN4, C11orf24, PRKCQ, MBNL2, FSD1, HOXB1, PRKCE, MPV17L, USHBP1, CCDC59, TMED7-TICAM2, TUBA1A, ZNF233, XTBD1, PPP1R7, ZNF671, RUNX1T1, HASPIN, PCDHA11, MGAT5, PLEKHA4, CAMK2B, CLEC2L, LINGO2, C1orf53, SLC35D4, PCDHB10, ABCB7, ALDH9A1, B2M, GPRIN2, CDK13, INO80C, HDAC7, NAV1, PRRG3, PLCB1, KIF3B, PIK3CD, GLT1D1, WIPF3, THTPA, PCDHAC1, MAGEL2, RNF126, DDB2, NCS1, ZFYVE28, RASGEF1B, CIB2, MOB3B, CLMP, USP5, ADAP1, SCML4, VSNL1, MADCAM1, ITGA6, CENPH, NUP93, SLC18A3, RYR2, MCM2, AOAH, AIG1, CACNG4, PIGL, SMG7, PDYN, EPHX4, ZRANB1, ASAP1, GABRB2, IL7, PRDX2, BAX, DKK1, REC8, PLPP3, SUCO, LAMA5, RUSC1, EIF3CL, SPR, NQO2, CEP95, FNBP4, XPC, DNAJB1, MFSD12, POU2AF3, XPNPEP1, KCNF1, OSER1, CYP27C1, HS3ST2, ACTL6B, SH3BP1, DGKK, F8A1, OPRK1, NMU, PDE7A, PCDHA9, RNF125, NR5A2, CHAT, GABBR2, ELMOD1, RHBDL3, RBM20, CNTN4, SH3GLB2, LRSAM1, PTPN9, TRPV2, SLIT2, KIFAP3, PCBP3, CNTLN, HTR7, ZNF503, BST1, CLEC7A, SEMA3E, PLGRKT, AFF3, NKAIN3, TMIE, GSTM1, ABCD2, KCNJ6, EPCIP, TNFRSF10B, NCOR2, DUSP23, POU5F1B, DNAJC1, DENND1B, GALNT8, TSPAN33, TRIM66, CEL, RBPMS, POU3F3, BUD31, NSG1, TTC23, FGD5, CSMD1, IL17RD, SLC41A2, RMND5A, SHOX2, MRPS21, SH3BP5, ASS1, ARF6, PDE8B, HUS1, RBM38, MID1, CST3, FIBP, YY1, TAFA5, RBP4, RNF128, SEC14L2, PEX2, C2orf72, MAGIX, TMEM229A, MRAP2, KCNJ8, PFKFB3, LRRN1, SLC37A1, B4GAT1, SFXN3, TOMM5, LHX4, C2orf15, CCDC88B, PHF24, SV2A, AFG2B, TSPAN17, CTNNAL1, MANEAL, SCN4B, NEFH, PTCHD1, BTD, POLE3, PIP5KL1, MED17, UNC5C, AHNAK2, ADCY1, MYZAP, GPR176, EPHX1, NDUFA6, NDN, EP300, NKX6-1, IGSF1, TAF10, CPLX1, SIGIRR, GSDME, TP53I11, PSAT1, C6orf120, TM7SF2, CHRM3, ARF3, SLC4A7, KCNK10, TEAD3, RIIAD1, RGS9, ADIRF, PGAM4, PCDHA8, NALCN, EFEMP1, NNT, GOLGA7B, PLPP5, AFAP1L2, WNT10B, STMN3, CLASP1, MBD2, CTNNA2, IGSF9, PIDD1, SGCD, TAGLN3, COL11A1, CLDN15, SAMD14, AGO1, ELAVL1, ZNF154, RTN1, NMT2, SIMC1, ANKRD6, NHSL1, RALB, CCDC6, EEF1A2, LRP1B, CALN1, SLIT3, ZNF219, CDH7, TMTC1, ZNF511-PRAP1, DUT, HENMT1, HIRIP3, WWC3, SLC39A1, ZNF511, TSC22D3, METTL22, LACC1, LRRN2, NUDT18, GAPVD1, PCDHA7, ATP9A, DOT1L, HBQ1, NEMP1, SRD5A1, CDCA3, CAPN1, PTPRU, BBC3, KCNK9, RMDN3, MPPED2, IER2, SYT3, GNAL, TRIM67, PTRH1, UBE2L6, OSTF1, RBMS1, SLC6A11, SPTY2D1, PCDHA3, LY6H, NHLRC3, H2AZ1, CALM3, TRAPPC14, RCAN2, INSYN2B, NGDN, FSTL1, PPP1R15A, TICAM2, MET, ATP13A2, HPS1, TGIF2, SLC7A8, PLAAT1, TTC5, MMP15, CHRNB2, MCMBP, AKAP8, XPNPEP3, SLC1A2, SKP2, MYBPC1, HSBP1L1, NDUFA9, DYNC1I1, NPDC1, TPCN1, USB1, ANKLE2, LRRC26, GRAMD1B, NUP210, CORO2B, ISLR, TUBB, TRIM56, HCN2, NIPSNAP3A, FRY, DPYSL2, UNK, GSS, RPS27L, MAML2, GAPDH, FREM3, PRKG1, TRIM49C, PRSS56, PFN2, POLR3H, S100PBP, LMO1, PHLDA1, ID4, ALDH1A2, HOXB2, CCDC32, PHACTR1, XPO7, RSU1, ENTREP1, ZDHHC2, LDLRAP1, MT3, COMMD7, TBCA, TMEM200C, MTUS2, DBI, CORO7, RIPPLY2, ZNF385C, CCDC184, VSX2, ATP6V1H, CHCHD10, AP2B1, ISCU, ZIC1, ARMCX6, JUND, CLIP2, NTNG2, PFKL, TRIM49, SLC12A5, SNN, TUBB4B, DCP1B, TANGO6, FAAH2, ETNK2, SORT1, GYPC, HTR2A, TMSB10, GALC, CXCR4, CASC3, NRG1, TTC39A, PDE6D, FUT1, PCYT1B, EPG5, NIPSNAP3B, CABYR, ZFHX4, HID1, NWD2, EDARADD, FDXR, ERICH5, TMEM79, MVP, CBLN2, TRANK1, TMEM278, TBCB, PLCB2, TTC9, TRIM16, WHAMM, GFRA1, CREB3L4, CRTAC1, CHD5, HSPA12A, MAP1LC3A, DCAF12, PRCP, TBC1D9B, TRPM3, SLC1A1, PFKP, KDM5A, NKAIN4, LRRC61, CRYBB1, SLC3A2, RASGRP2, GHITM, RGS20, PBX2, FNDC11, PIN1, ATRNL1, EML3, ARMH4, LGI3, NPTX1, DLC1, CEBPB, DNAJC25, SRSF4, PODXL2, MAMLD1, PSPH, ANO3, KCTD16, ELP4, GSTK1, PAK6, TLN2, SH3BGRL3, SLC17A6, PYGB, SLC1A5, ADAMTSL4, C5orf15, SCN5A, C9orf85, VAMP1, GLI1, PPM1D, ZCCHC8, ADRA2C, AQP11, HEXB, KIAA1755, RAPGEF4, ESYT1, F8A2, GCOM1, OPCML, MICU1, NEUROD1, TTLL11, ARHGAP22, VWA5A, MPP1, FUNDC2, FAR2, TRIAP1, MAN1A2, NENF, ARCN1, ZDHHC14, THY1, HS3ST1, TUBB2A, CDK12, NICN1, EMC10, ARL8A, TSPAN14, CRY1, CAP2, RASGRP1, TUBB3, WNT2B, PMM1, CYB5R3, TFAP4, TMEM233, IQSEC2, FOXO3, MAPK8IP1, CFL1, ASB13, SIAH3, GYG1, CAMTA1, B3GAT2, CCDC149, FAM131C, DDX55, FXYD7, PCBD2, BNC2, LGALS8, ELMO1, GHR, AK4, FBXO44, GARNL3, MLLT10, MATK, RCAN3, CDH23, TMPO, ACTR1A, FADS1, NRGN, TESMIN, CTPS2, ACOT7, RASGEF1C, NHSL2, SMNDC1, CNTN2, CAP1, ARPC4, ARHGEF4, KCNA5, CDKN1B, HIBCH, PCDHAC2, ATP6V0E2, CHST15, NCDN, CYP26B1, PALM3, CPS1, ARHGAP36, NTAN1, KCNJ11, CNBP, PCDHA13, ST6GAL2, SST, RREB1, ITM2C, CRIP2, KAZN, TLL2, SECISBP2, DISP1, SMIM39, DOC2B, RIOX2, PCDHA1, PIEZO2, ENOX1, ICA1, ATP8A2, SNAP91, MAP1A, ECEL1, HAUS8, TMEM160, YWHAQ, DISP3, ELF4, DPYSL3, ANO10, CFHR1, HCRTR2, ST6GALNAC5, HCN1, MGLL, GLI3, GPLD1, DCTN1, UTS2, LDB2, LBH, FANCA, SPTAN1, DERL3, WIPI2, B4GALT5, TOX2, PCDHA2, TMEM53, SFMBT2, KCNH1, ETFA, GDI2, SUCNR1, DLEU7, PITHD1, ZBED1, ODAD2, NOTCH1, H1-2, TUBGCP3, CHODL, CAMK1D, FNDC4, SV2C, PRDM8, RTL8C, CBFB, KCNK12, DCAF10, MGST3, ENDOG, TMSB15C, CDKN1A, ANKRD24, NME1-NME2, TSPYL5, CLIC5, SYT9, CYB561, PCDHA6, TRIM59, GMPS, RNF149, FOXP4, GBX2, PPP2R2C, KLF3, EIF4E3, YWHAH, RIMKLA, ELF1, GMIP, DBNL, F8A3, EIF3H, SOHLH2, EDEM1, ADCY8, SESN2, C14orf132, PREX2, STMN1, NMRK1, PXMP4, SH3BP4, PAM, JPH4, GPR149, CDH22, TBC1D7, PCSK1N, EXOSC8, SLC39A8, HSD17B6, PROCA1, PHAF1, KHDRBS3, ZCWPW1, CBX7, ELFN1, PFKM, YBX2, NAA80, PAX2, CACNA1E, RET, FMNL1, EIF2AK3, FOXK2, LAYN, YWHAG, IKBIP, MSN, FBN2, KCNK4, CPNE9, MAP4, PPP1R14B, FAHD1, NR1H3, MAPRE1, AFAP1, MEGF11, SMIM10L2A
Column: media-2.xlsx-Table_S11-Gene

Paper: PMC13733940
